Gene lists read by software from the paper's tables and supplementary files (Rummagene). Names were converted to human gene symbols, whatever the organism studied; row order is not kept.

Genes (5): GBA1, GCH1, PLA2G6, POLG, PRKN
Column: 41531_2025_1192_MOESM1_ESM.pdf-2-Unnamed_0

Paper: PMC12717190
